Paper: PMC12311176 (part 1 of 3)
Gene lists read by software from the paper's tables and supplementary files (Rummagene). Names were converted to human gene symbols, whatever the organism studied; row order is not kept.

Column: 41408_2025_1333_MOESM2_ESM.xlsx-Table_S2-Table_S2_List_of_primers_-_RT-qPCR
Genes (8): PDGFA, MSI2, CXCR4, CD24, SMARCA4, BCR, CD70, PAX5

Column: 41408_2025_1333_MOESM2_ESM.xlsx-Table_S3-Unnamed_1
Genes (92): BACC1, BRD4, MED6, CDK11B, HMG20A, PDS5A, PDCD11, ACTR5, PWP1, BAZ1B, ZMYM3, YWHAZ, ORC3, INTS12, PUM3, ELF1, ATXN7, PHF21A, ARID1B, ZNF592, SSRP1, NSA2, CBX8, NIPBL, LIG3, KANSL2, KAT2B, RCOR1, ZNF384, KIF2C, YTHDC1, SUZ12, SMARCC1, ZMYND8, EP400, LIN54, MED14, SUPT7L, GTF2I, RPA1, ATXN7L3, HLA-B, CTR9, HMG20B, POGZ, DDX46, NOL6, SUGP1, PDS5B, UHRF1, EPC2, UBN1, TADA2A, CHD3, TLK1, ZNF217, ARID3B, CWC22, SP110, MBTD1, ARID1A, BAP1, FOXK1, MED31, RPL13A, BLM, KANSL1, YEATS2, CDK9, RFX5, HCFC1, GPKOW, TPX2, DCAF7, SMARCA4, EHMT1, SUPT20H, SPEN, RING1, ZZZ3, SUPT3H, DDX56, PHF12, KAT14, ZNF516, MIDEAS, MTA3, SOX11, INTS1, RFXAP, HSPA9, BAZ1A

Column: 41408_2025_1333_MOESM2_ESM.xlsx-Table_S7-Unnamed_1
Genes (1178): LDAF1, KCTD13, SMG6, DUSP18, ADORA1, PLA2G15, KATNB1, RPS6KC1, UNC119, SVIL, DTWD2, EPHB2, TUBB, IGSF8, KSR1, SBK2, IFI16, C19orf81, HIP1R, MMP11, TST, IRF7, CCDC88B, SLC30A1, ENO2, GLRX, LHFPL6, SYVN1, FLI1, GOLGA7B, SLC2A4RG, DBN1, NEURL1B, CHST12, LRRC56, DEPP1, BMAL2, ETS2, STK17B, FLNB, ATXN7L1, MAP4K2, CIBAR1, SLC16A3, PELI2, MYO5A, MYBPH, HOOK2, TEX19, C16orf54, ID2, DHODH, PNMA2, ANKRD65, CARD11, SNUPN, TSLIG3C, SEPTIN6, RHOBTB2, TRIM7, ADAMTSL2, SPATA20, CBS, CDPF1, SLC2A6, REEP1, GRIN1, IL16, HOMER3, ST3GAL1, ARHGAP9, CBLB, CREB5, MCRIP1, UBE2L6, CD48, TEC, GUCD1, FAM163B, SIGLEC10, FOCAD, ZDHHC8, RAB36, SLC16A11, DENND1C, PKD2, STAT2, AGAP2, ARID5A, FLNA, MGAT3, GPSM1, STAT6, FOXO6, NOTCH1, BTG2, VNN2, RFESD, PHLDA1, WNT7B, OSBPL5, MACC1, UTS2R, CCNB1IP1, PCK2, ALG2, SPSB1, SERINC5, CTSH, ICAM1, RASSF4, PORCN, CRMP1, PLXNC1, CCT6B, FGFR3, BICRAL, SLC4A8, SNX22, CREG1, WIPF1, CD37, SOCS3, SKOR1, IFITM1, GALNT10, HSD11B1L, NEU1, CYBA, ABCA1, ZNF324, MET, ZNF443, PRXL2B, CCDC136, FZD2, TUBB2B, SP140, SQLE, SIPA1L3, EDEM1, CD9, COMTD1, CCR10, CENPT, PRKCZ, CDKN1C, MIDN, LRIG1, EXD2, KLF7, CRYBG3, SYNJ2BP, SLC37A3, GYPC, RRAS, CCDC69, P4HA2, HAGHL, GNG4, CD72, FBXL15, CAMKV, RAB43, ERICH1, ITM2C, KCNQ1, KLF10, ADM2, SLC7A5, ELK3, ZNF547, FCHSD1, BANK1, ORMDL3, AKAP6, HMGCS1, LGMN, PHLPP1, ERAP2, DCLRE1A, CIART, CD28, MFSD2A, SORL1, HECA, GYS1, ACSS2, SLC9A7, APOL6, KIF19, NRXN2, TSC22D1, PIP5K1B, HBEGF, CD38, IL19, ENOSF1, MTMR4, JAML, FCMR, MYADM, SMN2, DHFR2, COX20, TPCN1, ISCU, SWAP70, ELL3, IFIT5, EGLN3, DDN, PTPRF, BTBD9, PRKCG, TBC1D4, NUDT2, HSPA12A, GNAZ, C18orf54, ST6GALNAC4, SH3PXD2A, TAP1, MBNL2, ARHGAP44, MYOM2, TSC22D4, DENND2A, ELFN1, PTK2B, PATZ1, MX1, ATF7IP, SMAD7, TPMT, RXRB, CD3G, WNT16, ACOT4, PPFIA4, CLIP2, RAB3A, IMPDH1, KCNN3, MORN2, ADPRHL1, KLHL26, PLEKHG4B, PSMB9, TXLNB, KLHL25, GSTT1, RELL1, HMGCR, LHX4, TMEM132A, CPEB4, DLG3, ZSCAN16, LAMP2, INPP5D, LRP10, C1GALT1, SERTAD3, SERPINF1, FBXL17, SLIT1, EFNA4, ZNF354A, TK2, ACTL10, TCTN1, DBH, ZMYM1, RNF213, LIME1, CASP1, ZNF594, ADAM22, PPP1R2, RIPK1, KLHL27, LIPA, PHACTR1, CD84, SPI1, TOX2, GPM6B, TRIM36, HSPG2, KDM4B, CHST11, ANKRD36, RASL10B, ACSL5, BACE2, SAYSD1, DPF1, ITPRIP, FAM220A, CYTIP, LFNG, TCEA3, MYLK3, ADGRA2, BAHCC1, TSPAN17, BBOF1, PPM1E, MYO1F, PRF1, PDGFA, TOP1MT, CCDC187, IKZF4, DNASE2, CHRNA6, CCL3L1, ACY3, IGFBP4, LRRC23, TMEM255A, MACF1, PARD3, ZNF853, NLRC5, LRRC14B, SLC43A2, VPREB3, LDLRAD3, RHOC, RAB8B, PHLDA3, TSPAN3, SPON2, EHBP1L1, LRFN1, LRRK1, PGPEP1, RGS19, IRF8, CEBPB, PALM2AKAP2, CCNJL, CARMIL1, FBXO6, PSRC1, FUT1, CARD16, IFIH1, FMNL3, DENND2B, FMR1, SH2D3A, STAC3, ZDHHC14, CHAC1, FHL3, RND1, RAPGEF2, LPIN1, BBS2, VEGFB, ADORA2A, FYTTD1, CYP51A1, KIF21B, CCDC121, DNAJB2, NACC2, PGAP2, PGD, TMEM255B, CMTM7, ADGRL1, WDFY4, RGPD8, LRFN4, WHRN, ZNF629, IL6R, STAP1, FLT1, TNFRSF13B, IER5L, GLI1, CFAP418, CROCC, AKT3, GSDMB, FABP3, PHETA1, ZNF703, SEPTIN5, CCDC171, SMAD9, ARPC5L, NOVA2, SGCA, METRNL, PPP1R18, SPIB, ZNF439, FNDC10, LASP1, CYFIP2, CEL, APOBEC3G, DHCR7, C3orf18, CPPED1, CTTN, TTC12, MREG, LY86, PILRA, OSBPL7, FGD2, TMEM243, JAG2, MS4A1, PTK2, STARD4, HAP1, SIM1, FCGR2A, TIE1, PTPN3, PYGL, SHANK3, SHANK1, GPR146, TRIM25, AACS, AJUBA, SMAD6, GPR155, KREMEN2, NHERF2, ADM, GCSH, DHCR24, JOSD2, TTC28, NINJ1, RIN3, CD1D, ARHGEF40, GRINA, SIAE, CST3, SP140L, PCGF2, LONRF1, MZB1, ADCK2, NMI, IL21R, DOK3, PCDHGB6, PLA2G6, SLC12A7, WDR86, ATG16L2, KYAT1, DCAF5, THRA, TPST2, TGFBR2, SYNE3, CORO1A, HSD17B7, ERBB2, NUCB2, STOML1, RHOBTB3, DSE, TBC1D10C, TCF7, TTYH2, ORC4, SNTA1, ROR1, DYRK4, DGAT2, PTGER4, BCL2, FAM89A, ISY1-RAB43, ADA, ERGIC1, PRKCB, RASGRP3, B9D2, STING1, PLPPR2, QTGAL, WIPI2, SLC8B1, HAGH, ENDOU, LONRF3, NOL3, KCNK12, SORD, C5orf34, AFF3, BTNL9, PPM1L, SEMA4D, MYRF, P2RY10, TMEM38B, DMTN, CISH, BCL6B, ZNF487, KLF2, MYO1G, EGR1, RTL5, ASB16, GFI1, PLCXD2, SPAG1, RBM38, APOBEC3B, BCR, CLN8, GNPDA1, RNF215, ZNF704, SCLY, METTL8, PELI3, PCDHGA9, WARS1, EIF4A3, LCK, NSMF, MINDY1, RAB11FIP4, IRF9, KAT2B, LDLRAP1, GCNT1, SLC25A29, CSRP2, KDM7A, ZNF22, RNF11, TUBA4A, NLRP1, NRSN2, PIM1, BEND5, CHST15, GPSM3, JAK2, DPH6, DIP2C, TBC1D9, MFAP4, MTCL1, ITSN1, LANCL1, EPB41L1, CD22, FCRLA, GFOD1, EMP3, C1orf174, FOXL1, S100A1, TRIM14, PSMC3IP, KLHL6, ARL4C, EPHA2, GPRC5C, ELFN2, ELF4, RPS6KA1, SAPCD2, BAIAP3, RNF43, TRPM4, TBCD, CRTAP, BDKRB2, IGSF3, LRP8, IL27RA, ZFP69B, KCNAB2, CPED1, ASMTL, HSH2D, ZNF25, FSCN1, NXN, PSD4, C15orf61, NAGK, MPP1, FOS, RIMS3, FHL1, CDC42EP4, GPANK1, TRANK1, SERPINH1, ARHGEF11, SLC2A13, ARMC2, TRIM44, LRP1, CLEC17A, SYP, IL2RG, PFKM, ABCG1, PLA2G2D, RUBCNL, SBF1, RAB3D, INSR, PHYHD1, RTP4, IRF2BPL, RPL17-C18orf32, CD151, MPZ, GALK1, SH2D2A, PLAGL1, TIAM2, LIMD2, LZTS1, PLXND1, SCN3A, GGT1, CRACR2B, PARP12, ABI3, NFATC2, GNGT2, PGBD1, ABHD15, NCF4, MTRFR, GPR18, TLN2, ESRRA, PROX1, MAP1A, ZNF275, SYNGR1, MGST3, NAV1, FMN1, NOTUM, RNF24, PTPRO, CLYBL, FAM78A, CTNNAL1, EBF1, MTSS1, PDLIM5, KCNK6, CARMIL2, PSD, CIPC, JAG1, IL12RB1, IFI27L2, TRIM72, ALDH5A1, ZBTB42, CCSER2, DENND6B, ACTA2, WFS1, GDF11, GK, STAT5A, PKHD1L1, TFEC, RCSD1, TIMP2, SH3BP5, LOXL4, UAP1L1, TMC6, ARB2A, PARP10, TMEM201, FAH, VGF, FADS3, SYNPO, CDK18, TNFRSF10B, SETD9, FAM110A, IRF1, LAGE3, SASH3, SYT11, FOXC1, VAMP8, ICA1L, ANKRD36C, RIGI, NDRG3, ACTMAP, NECTIN1, PLXNB1, EPSTI1, TNK2, ATP6V0C, B3GNT7, SAMD10, MAP3K8, NAV2, CSF2RB, N4BP3, BHLHE41, DOK1, CD19, C2orf76, WDR17, CACNB1, XBP1, PYCARD, TTYH3, ARPP21, GSDMD, CPLX1, INHBE, BRD3OS, FGFRL1, ECHDC3, CACNB3, AMN1, SP110, IFT122, STMN3, LDLRAD4, KIF3C, MAMSTR, TPK1, LUZP1, STOX1, RASSF5, TANC2, CKLF, CD40, SCD5, ITPR3, PAQR4, HIRIP3, C12orf75, CTSZ, EGR2, CD86, NME4, CD52, RPS6KA2, GPR153, CORO2B, MYADML2, UBL4A, TTLL11, TSPAN2, LRRN1, CD4, PLEKHO1, ZC3H12A, RRAGD, CAB39L, ERG28, TAX1BP3, TRAF3IP3, EFNA1, CDH24, RAB30, ENGASE, SLCO4A1, SYPL1, DMD, REEP6, VIPR2, SHFL, TP53INP1, TENT5C, TRIB3, ACSS1, AHNAK, NIBAN3, FAM86B1, CD79B, SHMT2, CHST2, CRYM, KIAA0040, ATP1A1, LDB3, KIAA1614, OTUD7B, GALNS, ICAM3, EHD1, MT1E, HK1, TPRN, WNK2, MXD1, TSPAN14, PRR29, RASGRP1, LPAR5, LILRB4, ZDHHC23, PIF1, DTX4, STK38, PAGR1, PLEKHH3, TP53INP2, EOGT, ARHGAP25, ASL, DAPP1, SOX18, CHN2, CTSS, RFX5, SSUH2, UBE2D4, ERN1, CASP10, LRRC26, SFRP5, GSDME, FAM131C, NEIL1, CCDC7, ATP6V0E2, SYS1, GPX1, KCNMB2, EXOC6B, TNFRSF11A, SYNE2, NPTX1, PLAG1, PLAUR, LYN, FAM117A, SNX16, SH3TC1, CABLES1, IRS1, RRBP1, LY75-CD302, GPR183, PCDH9, ZNF341, SPTSSA, PTGR2, PRDM1, RAB20, FGR, KCNJ4, PODXL, LRFN3, OPRL1, GADD45G, CRAT, CD24, ST6GAL1, S1PR2, ZNF619, RAB11B, ARHGAP30, SMIM14, ATF3, FBXL16, VDR, FAS, RAB3B, SYNPO2L, SOCS1, DRAXIN, TP63, PARP3, SLC6A9, ZSCAN12, CACNG6, SLC43A3, IL10, PSTPIP2, LLGL2, IQCE, NUMBL, SLC17A9, PCED1B, SCN4A, ABHD8, COQ10A, GCSAM, QTMAN, IFNAR2, ANXA6, CFAP73, TNFRSF13C, STARD5, CA13, SEPTIN1, LAT2, FRAT1, MOAP1, TNFRSF1A, MAN1B1, PSEN2, BMF, ASF1A, ZKSCAN4, SIT1, ENO3, ICOSLG, WSB2, FRA10AC1, PCBP4, CCR7, ZFAND4, DOK7, PXYLP1, MYO18A, RXRA, ANKRD33B, GLIS2, PRAG1, GIMAP2, DYRK3, MAN1C1, BASP1, COL1A1, BLK, GLIPR1, ACSM3, SLC26A11, MGLL, TKTL1, PPFIA3, ZBTB46, ATP6V1E2, LMO7, PLD4, ZSCAN31, CYFIP1, SPIRE2, USP2, ALPK2, CBX2, BACH2, RALGPS1, SOBP, AMN, CADM2, CD83, SUSD3, H6PD, PLSCR3, PLXNB2, PCSK7, CREB3L2, NCOA1, CD180, MELTF, ABCA2, ASS1, SYTL1, TMEM44, TPCN2, ZNF524, PRDM15, ARL11, MYO9A, PYGM, MSMO1, WNT10B, FPGT, MFGE8, GAS7, ITGA3, JAK3, FAM111B, ESPNL, POLR3G, PLXNA3, NXPH4, ITPKB, A4GALT, CLMB, NEIL2, PPP2R5B, CD80, EEIG1, TYMP, RHOBTB1, PAG1, PARP11, RIPOR1, NEK3, TMEM267, DENND11, CDC25B, RPUSD1, CCDC92, TPM1, RIPOR2, PTPN7, ARHGEF39, LPXN, KLHL32, RTBDN, RPRML, RTKN2, TNFRSF1B, ERMARD, AAK1, GSTA4, SLC2A3, PCTP, CKM, AHNAK2, CGN, FADS2, CHPF, TEAD1, DNAJC6, BTBD6, ARHGAP45, CDIP1, RFX2, PLEKHO2, KLK1, ZNF333, ERCC1, XYLT1, TM7SF2, TRIM62, CDKN1A, MBP, ARHGEF17, DIPK1A, TMEM106C, IL23A, BTK, HR, MAPK12, CLCN5, CTSO, PACSIN1, LGALS9, CCDC110, DHTKD1, TAPBP, SLC7A7, PLTP, PLD2, SYNJ1, JAM2, LAPTM5, ZBTB3, SOAT1, BTN3A3, SNX20, YPEL5, LMCD1, RAC2, SEPTIN9, ABHD4, VAV3, PTPN13, DHX58, ASB13, TTLL7, GADD45B, TBC1D2, OAS1, UMODL1, MX2, CDK6, SLC44A2, IKBKE, GLUL, HVCN1, TDRKH, CHD4, SRGAP2B, ADAMTS10, AFF2, RHPN2, ICAM5, ZMIZ1, DEPTOR, PFKFB4, SMIM10, PAX5, PIM3, PKIG, WNT5B, GIMAP8, ANO9, CBFA2T3, RGS3, LY9, NDRG2, GPR132, GTF2H5, ZNF846, TMEM156, BATF, TUBB2A, STK11IP, SPN, RGS9, CCDC85C, TRPM2, PPCDC, CLEC2D, NPR2, C17orf58, APOL3, ZBTB2, RHEBL1, PIAS3, MEGF8, CNOT12, ITGA4, LAMA5, SERPINB1, SMAD3, AMOT, SERTAD1, FADS1, TP53I11, AMPD3, AMZ1, COL24A1, TNS3, CD81, CUX2, FAM81A, COTL1, TRIM22, DAB2IP, LIMS2, SYK, WAS, NAT16, PDPN, LYL1, NRIP1, FGD3, HRH3, MAN1A1, SIRPA, MSRB2, PRPF40B, GRAP, APLP1, TCEA2, TTLL1

Column: 41408_2025_1333_MOESM2_ESM.xlsx-Table_S7-Unnamed_8
Genes (1341): CADM4, GRIK3, TAGAP, ISCU, ELFN1, CABLES1, LRRN1, TAGLN2, GNPDA1, CEBPB, PELI3, EFNA1, IFNAR2, FOCAD, ZMYM1, ARHGAP31, CRACD, AMZ1, ASL, GKAP1, CHN2, IRF4, GPR155, TEC, CD69, RASGRP1, NMI, DEPP1, LAGE3, SLC6A9, NEURL1B, TLR4, DUSP18, CRIP1, H6PD, STAT5A, MYADML2, PYCARD, AKAP5, EGR3, EML5, PAG1, ARNT, TK2, ST6GALNAC4, IFI16, PNOC, COL9A3, MGAT5B, ZNF775, TMEM255B, OPRL1, ATOSB, LRRC23, CSRP2, CCDC78, CYBA, BTG2, C1orf174, RIPOR1, BHLHE41, SLC2A6, KIF19, GOT2, SORD, IKBKE, CCHCR1, KCNQ1, TSKU, GPR132, ADAMTSL2, ANXA6, GPR146, MCOLN2, IER5L, WNT10A, ALDH16A1, ID3, SYVN1, SAPCD2, P2RY10, HOMER3, SERTAD3, HBEGF, METTL8, SH3GLB2, LPP, BATF, CCDC110, ENGASE, FCGR2A, GLIPR1, HABP4, ABLIM2, C1GALT1, IFT43, TM7SF2, CD1D, RAB33B, MYADM, PECAM1, PPP1R2, MTM1, FGFR3, SARDH, ZP3, CREG1, PROX1, NLRP1, BCAP29, REEP6, CTTN, TMEM219, CCNJL, CRYM, TBC1D9, ACSM3, FCRL5, PRELID3A, JAK3, ATG16L2, CCDC7, PRKCG, CARD16, CD52, PTPRO, ST6GAL1, ZMIZ1, OBSCN, MOB1B, TXLNB, PCDHGA9, PPFIA4, RTN2, MZB1, ACTA2, GNA13, CD276, KIAA0040, SCLY, DBH, CNNM2, H3C8, NECAB3, NAV1, EIF4EBP3, FGD2, LDLRAP1, JAK2, EHD1, HIP1R, MYL4, WNT10B, LANCL1, NR4A3, STMN3, GK, ABI3, OGFRL1, RAC2, KIAA0930, IL10RB, PPP1R18, PHLDB3, SNX10, CHST11, KCNA3, STK11IP, LGMN, NCOA7, HAGHL, CARMIL2, ABHD17C, FCGR2B, ERGIC1, TMEM237, NUDT14, FLT1, EPSTI1, MSN, NLRP6, PHC1, DDAH2, NAV2, RFX2, CNOT12, GCSH, PIK3CG, GNAZ, SOX4, IGLL1, COMTD1, SYNGR1, ICAM3, RNF11, TCF3, TMEM63B, ARMC2, NR4A2, KCNN3, HES6, GCNT1, TRIP10, C19orf81, DECR2, SGCA, IL2RG, TNFRSF21, NFKBIE, PFDN1, ITPKB, LRRC56, GALNT6, PCSK7, SH3BP2, P4HA2, CNR1, DNAJB9, HLA-F, TNS3, ARHGAP45, AHNAK2, RPS6KA2, SEPTIN9, ARHGAP9, TNFRSF19, DTX3, PIP5K1B, EHBP1, CD86, PFN2, ZDHHC8, TCEA2, ANKRD37, EBF1, GYPC, LIMD2, DNASE2, ICOSLG, SNX24, PODXL, MGLL, CFAP119, CCR7, STAC3, DGAT2, WDR91, RAB3B, ZNF439, RGS19, CHPF, NIBAN3, MYLK3, TSPAN17, ORC4, STAT6, REEP1, PTP4A3, SKIDA1, SHFL, FOXO6, SIGLEC10, UMODL1, TPMT, ADGRD1, ZC3H12D, SFRP5, HLA-A, SMARCA2, JAG1, APOL3, HSPG2, RAB20, CSF2RB, MYRF, ORMDL3, NUDT6, CMTM7, CLMB, MCTP2, CAB39L, HCN3, HLA-DOB, DENND6B, PDGFA, DSE, ETS1, PRKCZ, MED26, GAB3, SOCS3, PARP11, SLC25A42, HR, SYNPO2L, CA11, HLA-DRA, ZNF555, ATF3, TRPM2, CDC25B, ADAMTS10, DCAF5, GRAP, CPLX1, TNFAIP8, CIMAP1B, CADM2, PFKM, FNDC10, MFSD2A, SPAG1, TCF7L2, PTGER4, KLHL3, FAAP20, ARHGEF10L, ERCC1, BCL6B, LY75-CD302, PPP1R13B, TLR7, CETP, TSC22D4, NRGN, CA13, SASH3, CREB5, DNAJC12, MS4A1, RASSF4, HLA-DPB1, BAD, DTX4, NNT, AOPEP, RCSD1, ZFP69B, WDR17, TBCD, SEMA4D, PLEKHO1, KIAA1614, APOBEC3G, CUL7, HES2, SPTBN1, ZNF41, KAT2B, NUCB2, KCTD13, RIGI, GIMAP2, CSAD, FGR, CRMP1, NDRG3, UTP3, PITPNM2, LPIN1, PARP12, PAQR4, AVIL, SH3TC1, DENND2A, TP63, ACSL3, SHMT2, TMEM38B, SLC4A8, MYO1G, TBC1D17, FCRLB, PIERCE1, PCDH9, AGAP2, ANKRD65, GOLGA6L9, SCN3A, RXRB, HOMER1, PON2, ZC3H12A, NPL, QTGAL, SYNE3, SANBR, RPUSD1, TIGD6, NLRC5, PDIA2, NEU1, HECTD2, FOS, GLRX, GRIN1, ARHGAP44, RELB, FOXL1, PARP3, TRAPPC6A, CCDC121, LPXN, CD19, FBXO44, ACSL5, CTSS, CD81, TPCN2, PLAC8, VDAC1, WARS1, DIP2C, ST3GAL1, COL24A1, LDB3, LTBP3, DHTKD1, PARP14, WAS, LYST, SELPLG, HLA-B, SNAI1, LZTS2, UBE2L6, XBP1, FAM163B, CRACR2B, PIAS3, ITGA3, SETD7, TRIM62, MFHAS1, TRANK1, CYTIP, CYP51A1, ZNF449, IFI30, PLEKHO2, INPP5D, SPSB1, IRF9, METRN, PKIG, CRTAP, NOVA2, ADCK2, SLCO3A1, LPAR5, RAB8B, GOLGA2, TLCD1, ZSWIM4, ADORA1, CBFA2T3, BAIAP2L1, RNF122, SCML2, NMRK1, UNC13C, GPR176, HOXA5, MCCC2, NR4A1, REEP2, ALDOC, ARHGAP30, PSD4, CD48, GPR153, DGKE, LY75, KIF16B, HMGN5, LCP1, GSTA4, CDIP1, PSD, NOTCH1, CCL3, NRIP1, HSD17B7, IRF8, CHRNA6, KRABD3, WSB2, TMEM54, HOOK2, PTK2B, ATXN1, PIK3CD, WNK2, KLHL26, OSBPL3, CCDC69, KCNJ4, TFEB, CD84, CCDC88B, DOK7, HRH3, CRAT, ZBTB38, CCDC159, MAP3K9, FAH, PHETA1, SLC66A1, CCND3, HLA-DQB1, SYK, DHRS11, SLC75A1, CPPED1, ATAD3B, EPHB2, NFATC1, MMP11, RCOR2, B3GNT7, NACC2, ITSN1, VNN2, LIPA, FMNL1, COL1A1, TKTL1, ANKRD27, STARD4, TDRKH, TMEM243, CORO1B, MET, CNIH2, TSPO, POU2AF1, PRDX2, APOL6, DYRK3, NPRL3, RASL10B, TRIM44, GPX1, DOK3, C3orf18, PLA2G6, SMG9, CARMIL1, LYL1, DUSP2, RTP4, TPM1, LDAF1, CORO2A, PGM1, MEF2B, ARHGAP21, RABAC1, DUSP14, FCHSD1, SLC2A1, AKAP6, PABPC1L, PCED1B, PYGM, ARHGEF2, SPI1, BANK1, HLA-E, ADGRA2, TENT5C, NCF4, WIPF1, PRXL2B, PKHD1L1, SNX20, CCDC92, TYMP, MAP3K14, RPS6KA1, SQLE, CD68, ARHGEF40, RPRML, FADS3, DENND11, MIEF2, SH2D3C, TUBB2B, IFIH1, TGFBR2, CISH, NFKBID, UTRN, SLC7A7, GPSM3, LLGL2, CLEC17A, PITPNM1, SYT11, PARP10, FKRP, VAV2, PTPN7, CD9, ZNF524, CD79A, GLI1, PYGL, CYFIP2, TRIM14, FAM110A, ATAT1, GSTM2, DPYSL2, IFI27L2, MGAT3, CD38, FAM78A, CTXN1, KCNK6, SIPA1, SOX18, PRR5, MAP2, SMIM10, WDR86, CD37, CCDC171, LGALS9, BCR, C5orf34, VPREB3, PLCXD2, GCHFR, FSCN1, PNPO, ZNF341, RUFY3, DRAXIN, ELL3, SLC33A1, RHOBTB3, RNF135, CACNB1, TNFRSF1B, DAB2IP, RTBDN, RXRA, S1PR1, OPTN, IFI6, FAS, DPH6, CD28, GAS7, MT1E, ACY3, CARD11, OXTR, SIT1, GCSAM, TMC6, YPEL5, HLA-DRB1, ZHX2, NLRP11, TBC1D4, PYCR3, VASP, KIF21B, SLC29A4, EVI2A, NCKAP5L, SLC37A3, ZBTB42, KLHL5, DEF8, STK38, APLN, MAP4K2, SORL1, ARL11, CDC42EP4, PCDHGC3, KDM4B, AAMDC, RRAS, RUNX3, SP140, KLHL14, CIRBP, CREB3L2, PSMB9, KLF13, ARRDC4, MPZ, SRGAP2B, MGST3, HAP1, CCL3L1, MYBPC2, ADCY9, CROCC, BEND5, DCLRE1A, IRF2BPL, AJUBA, HMGCS1, YPEL3, DYRK1B, FAM86B1, KLHL6, CBLB, SEMA4C, CHST15, RHOBTB2, BIVM, PTMS, ABCA1, TSPAN14, JOSD2, SERINC5, IGSF8, SYTL1, LOXL4, BDKRB2, TTLL7, PRR19, RASSF5, SOCS7, ROR1, DAPP1, MKNK2, IKZF4, TAX1BP3, RELL1, TRPM4, FNBP1L, TPM2, SYP, SLK, DNAJC6, SVIL, ICAM1, OXCT1, ENDOU, MX2, GPR183, AKT3, COX20, MYBPH, RASGRP3, AMOT, PCBD1, KYNU, S100A13, CD3G, BICRAL, FABP3, CDK2AP1, RHOH, LIME1, TNFRSF13C, CHST2, SEPTIN1, LHFPL6, TRIM25, BTBD7, MEX3B, CDK18, IL6R, LRRC26, DPY19L3, DGKD, CIITA, PHLPP2, FPGT, ENO3, C15orf61, POLD4, SHANK3, TMEM255A, RIPK1, TIE1, CKM, SKOR1, PLAGL1, MAP3K5, C16orf54, STXBP1, TMEM156, LAMP2, NXN, MXRA7, IFFO2, CRYBG3, ARHGEF17, PRF1, FLNA, LILRB4, ATN1, TIGD3, MPP1, PRDM15, EGR1, ERBB2, ZNF280B, KLK1, S100A6, ANKRD33B, TUBE1, PLEKHA4, MYO3A, RAPGEF2, CTSO, DOCK6, TEX19, LMLN, DMC1, SBF1, DHFR2, ZDHHC23, DNAJB4, SP140L, PDLIM1, RASAL1, SEMA6B, FBXL17, ACTL8, CCDC85C, ID2, SPRY2, HLA-DRB3, BTNL9, SAYSD1, FOXC1, NXPH4, CSRNP2, HLA-C, SYNGR3, DUSP5, CASP1, SIM1, SLC17A9, NTHL1, F2R, PACSIN1, SBK2, NINJ1, TAPBP, PTPN3, RASA3, FMR1, GGT1, FMN1, LRIG1, MTCL1, LY86, HLA-DMB, ABHD8, PLD4, SNTA1, TPRN, GOLGA6L4, PAX5, CBS, SRPK3, WASF1, TRIM22, FOXO1, RNF213, GLUL, ATXN7L1, TPCN1, FCRLA, ALS2, LRP8, NPR2, MTRFR, STS, MPC1, BCL2, CD72, SERTAD1, TIPARP, GSS, NAB2, CPM, CD40, RHOC, ZFP36L1, TEAD1, CALHM6, C12orf75, SULT1A1, ULBP1, TANC2, PTK2, ZNF487, IL12RB1, RCBTB2, SNX22, WFS1, DHX58, CECR2, PGGHG, KREMEN2, ATP6V0E2, BACH2, RFTN1, CCDC136, HNRNPLL, PSME2, NRTN, SLC43A3, IL10, VCL, KCTD7, PI4K2A, OAS1, CD83, GPATCH11, TFEC, OTUD7B, IFIT5, PNMA2, ATOH8, AFF3, PIK3R1, CELF2, SLC6A8, SH2B2, SPATA2L, IDH2, REM2, PRR36, REL, BBOF1, PRPF40B, OCIAD2, SAMD10, SHANK1, FBXL15, GSDME, APC2, PORCN, DNAJB2, HFE, NFKB2, TMCO6, RGPD1, ZNF333, SYNPO, JAK1, PCK2, PLCB1, HLA-DPA1, SLC27A1, CORO1A, SOCS1, MSRA, CORO2B, N4BP3, LONRF3, MPV17L2, TCEA3, ZNF660, GADD45G, MREG, VAMP8, CIART, RGPD8, GOLGB1, ARLN, JAML, SEPTIN6, POLR3G, TMEM44, NOTUM, AHDC1, NCOA1, TNFRSF1A, HLA-DQA1, COQ2, STK10, TRAF3IP3, GSTM1, SUSD3, ALPK2, QTMAN, BAHCC1, SEPTIN5, CD79B, GNG7, BTN3A2, ACTMAP, BASP1, MISO1, RRBP1, LRFN4, IGSF3, RIMS3, PSMB8, PCBP4, CKLF, CACNG6, PLTP, CPEB1, TTC7A, BCAR1, PPP2R5B, EHBP1L1, SLIT1, DNAH1, INHBE, PHACTR1, SLC3A2, FBXO6, GPR18, ELMO1, PHYHD1, HSD11B1L, PRR29, S1PR4, EPOR, EGLN3, TSPOAP1, ERAP1, KCTD11, IQCE, ZSCAN31, SYNE2, LAPTM5, LY9, PCDHGB2, CTSF, BAIAP2, TSLIG3C, PPM1L, C17orf58, BTBD6, JAG2, ATP2A3, PSME1, CD4, PPCDC, RAB3IP, DUSP16, FUT1, TRDMT1, PTPRF, CTH, GNGT2, ARSB, NRXN2, ESPNL, BDH1, GADD45B, RGPD6, PLA2G2D, UTS2R, FMNL3, CFAP73, SLCO4A1, SLC43A2, EVI2B, TTC28, NEIL1, DDHD2, SLC17A5, ARPC5L, ADORA2A, CTSH, LRFN3, PPP1R1B, GMFG, LSP1, MVD, CLBA1, RFESD, ERG28, PILRA, ERAP2, ADA, AMN1, PRDM1, RPS6KC1, ZNF20, STING1, ADARB1, EMP3, SOX11, ERN1, TUBB2A, TMED7-TICAM2, ARHGAP23, MX1, MORN4, WDFY4, DENND3, LRRK1, ASB13, TIAM1, PLXNC1, PARD3, EPHA2, MORN2, CEL, IGFBP4, SIAE, ULK1, MBOAT7, TCF7, MAN1B1, DENND2B, PCCA, CFAP298-TCP10L, RAB11B, GALNS, ITGB7, SMIM14, AFF2, ICA1L, CFAP251, SPIB, ZNF699, RGS3, MYOM2, ZNF713, FAIM, ATL1, CEMIP, PLXND1, TAP1, CAMKK1, GFOD1, SLC7A5, CDPF1, HRC, ARHGEF6, SLC16A3, MYO1F, TTC39C, ADAM15, PLIN2, CXCR4, IL21R, BLK, ZNF630, NT5C3B, GPSM1, RASGRP2, TRIM72, AACS, GUCD1, IL16, SC5D, VDR, LHX4, BTK, SHF, ADM, ZNF846, RNF43, TAPBPL, SLC2A4RG, CUX2, SERINC2, YBX2, ADPRHL1, ZNF219, DUSP10, PFKFB2, CHST12, FCMR, ENPP2, C12orf57, SBK3, CD180, IFT22, CELSR3, PRKCA, APOBEC3C, PSD3, FLI1, ETV6, SERAC1, DLL4, RALGAPA1, SLC44A2, DTX2, CLCN5, ZFPM1, LYN, IFITM1, SYS1, HMOX1, PSTPIP2, POMGNT1, IL19, DEPTOR, IQSEC1, MAN1C1, PALM2AKAP2, LCK, FLNB, BTN3A3, FAM81A, CBLN3, SPPL2A, FGD6, PTPN6, IL23A, SMAD6, FAM171A2, PLD2, VIPR2, LFNG, KIFC2, NPAS1, TTC12, FCER2, PXK, ITM2C, CD22, TP53BP1, DNMT3A, NME4, DAPL1, MYO5A, ALDH5A1, RNF144B, ABRACL, ARHGDIB, SH2D3A, RASSF2, SH3BP5, TTLL11, CHD3, ARHGEF25, B2M, ZKSCAN4, CCT6B, FAM117A, PRKCE, KATNB1, PFKFB4, C2orf76, STARD5, XYLT1, SPMIP7, TBC1D10C, CD80, COTL1, NEK6, CDK6, KCNMB2, DDN, DENND1C, IFNLR1, HVCN1, ELK3, MAP3K8, PRKAR2B, MACC1, ANO9, LRP10, CCNB1IP1, SCN4A, GPRC5C, SPON2, ACSS1, ELAPOR1, TXNDC11, CIB1, MFAP4, LAT2, NEIL2, SPN, UAP1L1, SP110, PDLIM5, S100A4, SPATA20, KLHL32, RIPOR2, SLC48A1, PLPPR2, LRRC37A3, ZNF25, PPFIBP2, LRRFIP1, ADAM22, ZHX1-C8orf76, QPRT, MCRIP1, KLHL27, TP53I11, PARD6A, DGLUCY, LIMS2, IRF1, ERC1, S100A1, SLC7A11, CLEC2D, MYO18A, ZNF703, CCDC187, PCDHGB6, FGD3, LTBP4, ADM2, PSMB10, STAP1, ARID5A, SERPINF1, KCNAB2, FBXL16, RGS9, CAMKV, MICAL1, DHCR7, TMEM106C, ASMTL, NPTX1, ABI2, UTP14C, IQCH, ENDOD1, IMPDH1, APLP1, TOP6BL, SRXN1, LRRC14B, IRF7, NECTIN1, ZNF853, TSPAN3

Column: 41408_2025_1333_MOESM2_ESM.xlsx-Table_S8-Unnamed_1
Genes (654): NECTIN1, MAP2, ASRGL1, TTYH3, SAMD10, KLHL25, MARCKSL1, FLT1, TPM2, SSUH2, CDH24, ZBTB42, RHOBTB3, KIF19, CD4, MEX3A, MAN1C1, PDPN, CDK5R1, SVIL, SLC4A8, PPP1R1B, ANKEF1, HRH3, CREB5, LHFPL6, ENAH, ARL4C, SLC9A7, APOBEC3F, AMZ1, TESK2, NUGGC, ASS1, CTIF, EMP3, MYCL, ABLIM2, TBC1D8B, EXT1, VANGL2, SMTN, ABCD2, NHERF2, TNFRSF21, ACAP3, FRRS1, SELENON, MYH10, PIMREG, SPSB1, CPNE5, F2R, DNAJC5B, PPM1E, EGLN3, P2RX5, CAMSAP2, ZNF154, LIX1L, SLIT1, FAM167A, RAPGEF2, PCDH9, NRTN, SLFN5, TEAD4, KCNN1, TRIB1, BAIAP3, PLA2G2D, ZBTB12, ZNF117, JUP, TSPYL4, GIMAP8, RTL6, BCAR1, FAS, STK10, CAMKV, PLXNC1, ST3GAL2, NDFIP1, TBL1X, PRTG, SULT1A1, GPM6B, FAM194C, KLHL13, PLXNB1, ITGB7, MXD4, BAIAP2, SLC37A1, ATP6V0E2, CORO2B, SERPINH1, FOXN4, IL23A, C20orf96, IRF8, EFNA4, STS, PEG10, MVB12B, FAM131C, AACS, PTOV1, ZNF232, AMOTL1, CTPS2, CORO2A, FCGR2A, ZNF74, AFAP1, DBN1, MSANTD3, TOX2, ARHGAP39, CADM4, SLC18B1, SPTBN1, PTPRO, NT5C3B, LBHD1, GPRIN1, ABHD14B, ANO8, TMEFF1, CD276, WNT5B, SRD5A3, UBE2E3, IAH1, EGR3, CLHC1, SSTR3, HIPK2, DECR2, TCF7, EIF3CL, CD180, ARHGEF17, TSPAN2, CCDC88B, GSTA4, FNBP1L, MAN1A1, PCBP4, PDIA2, NRSN2, PPP3CC, DACT1, NFIX, HCK, RASL10B, TLR10, FCHO2, NREP, KCNK12, ZNF358, SHANK3, CHN1, RGPD2, YPEL1, VASH2, EPG5, CRYBG3, GPC2, TENT5C, INPP5D, RPS9, ABCC4, LGALS9, PIK3C2B, CKM, MSH5, TGFBR1, DOCK10, ZNF302, MAGI1, MLLT11, HYAL2, MGAT5B, MFHAS1, CAST, PELI2, TIE1, SNX9, ONECUT2, ZNF713, INHBE, EGR2, TP53INP1, NCF4, TSKU, PLTP, CAMK2D, H2BC5, WNT7B, ZNF362, PCSK1N, ZNF704, GNG4, CTSZ, PKN3, APLP2, FABP3, RGS12, RTL5, CD24, CCL3, TAP1, ZFYVE16, ZFC3H1, RAC2, ARHGAP25, PLXNB2, RGS2, APOBEC3H, ILDR2, HLA-DQA2, ZNF562, GLCCI1, CRIP1, RNF130, EPHA2, UMODL1, PRICKLE1, VGF, NUAK2, MIDN, EAF2, HMGB3, ANXA4, NETO2, FOXO1, ROR1, PTK7, ARPP21, CDC42EP3, ARHGEF40, DENND5A, CACNB3, MPC1, CNIH2, MSANTD3-TMEFF1, POLR3GL, IGSF3, ADD2, SLA, SKOR1, RCOR2, FAM111B, PLEKHG4B, CSNK1E, STAC3, SERF1B, ABCA3, TNFRSF13C, SPAG4, HABP4, SPRY2, ZNF610, PROX1, AXIN2, IMPA2, FUOM, CELSR3, NOTCH2NLA, DUSP16, GJA3, ARHGAP24, SEPTIN3, COTL1, CHD7, ASAP2, PHETA1, INF2, FGD4, PTPRC, PLAUR, MELTF, PRXL2A, SYNPO2L, MTSS1, SLC45A4, ALDH2, NATD1, CBFA2T3, GALNT2, MARK4, AUTS2, TLE1, SEMA4C, DMD, ULK1, NQO1, ISG20, SPRYD3, ADM, ANKRD65, ZNF821, ZFYVE9, GOLM1, H1-2, FADS3, BANK1, BTNL9, ZC3H12D, ICAM3, ACY3, CTTN, ZNF727, PPM1M, TFEC, PDGFA, RAB15, LMNA, ARHGEF6, TLN2, CUX2, TST, H2BC12, ZNF71, H2AX, ADORA1, FAM89B, CD69, ATN1, ZNF135, GPSM1, PSD3, NCK2, FMNL2, TBC1D16, GOLGA6L9, TNFRSF19, METRNL, PIK3R3, PODXL, IGFBP4, STIM1, SIAE, SYNPO, BTG2, RBM47, CLSTN3, COL24A1, RAVER2, GPR132, SCD5, S1PR4, RALGPS1, TCEA3, CNR1, ISYNA1, NYNRIN, DYRK1B, CASTOR2, SYNJ2, MDK, RAB39B, VAV3, C14orf132, LIPT2, MEX3D, C1orf198, FADS1, PHC1, DERL3, RIPOR1, CDK6, KDM6B, KIF1B, HLA-DRB4, ARHGAP21, CAMSAP3, NARF, CDK14, TRPV2, JDP2, BEX3, TRIM36, LRRC8A, ARHGAP45, DAB2IP, FGFR1, H4C9, SMAD1, BIVM, PIP5K1B, MFGE8, PTAFR, ZNF260, IFI27L2, ZSCAN2, REEP1, ATP8A2, DUSP5, DENND1B, FGR, POLD4, WDR91, RTN4RL1, PECAM1, CPNE2, NOVA2, AHNAK, AGAP2, CRACD, TEX9, RHOBTB1, TRO, BDH2, KLHL14, RTKN2, MYL4, ZNF618, SGK3, SH3KBP1, ZNF627, SGCB, MPST, CEBPA, PRKD3, SAMD9L, HLA-DQA1, FAM171A2, MBOAT2, WNT16, HLA-DRB3, HLA-DOA, KMO, APOBEC3C, JADE2, TANC1, GMFG, PYGM, KLHL23, MAPK7, REM2, DLG3, TUBA1A, HOMER3, MTCL2, TMEM237, PTPN12, PLIN2, GRIK3, SYNGAP1, BLVRB, DMTN, NT5DC2, FCRL5, ZNF629, HDGFL3, DUSP2, CNN2, ZNF695, STING1, CNN3, HLA-DRB1, RRAS2, CGREF1, RGL1, PACSIN1, FADS2, IER5L, ITM2C, ZNF853, LMBRD2, COPG2, SOX11, HLA-DPA1, BCL11A, FYN, SMAD6, FAM163B, ADGRA2, ZDHHC8, LDB3, WDR86, MAD2L2, SIRPA, DDAH1, GLUL, ST14, GTF2IRD1, PRF1, STXBP1, DHCR24, CYFIP1, HILPDA, EPS8, BEND5, ZNF219, LZTS1, SLC25A20, LRIG1, CMTM7, CD86, CCDC120, ARK2C, FSCN1, CCNJL, KIAA1549, SIM1, STAP1, SANBR, PPP4R1, MYO1F, IFIT3, NR3C1, TAX1BP3, AS3MT, NEDD4L, INSM1, APOBEC3D, CRACR2B, APOBEC3G, MMP11, EPB41L4B, IDH3A, SPINT2, SNN, PIEZO1, GJC1, TMEM156, NUDT11, JAK2, ADGRG5, SEMA4A, HOMER2, PCDHGB6, ADAM19, ZSCAN18, CHPT1, BDKRB2, EPN2, H1-10, AGK, DNMT3A, NINL, JAK3, CTBP2, PCGF5, HSH2D, RNF144B, PDE4B, MYOM1, NIBAN3, MYRF, GPR174, DPF1, ZNF518B, TIMP2, SLC12A7, SLC25A29, MEAK7, LGMN, FKBP11, ITPR2, ZDHHC14, TRPS1, AMOT, SERINC2, BEND4, FGFRL1, RAB3B, VLDLR, ZSWIM4, TMEM132A, SMS, CTNNA1, APOL6, AFF3, PACC1, PRR36, NIBAN1, GLI1, TP53I11, COL9A2, SWAP70, SBK1, SPIRE2, TMSB15A, DOCK4, ADCY3, FARP1, AHNAK2, ZFP36L1, RNF122, GPRC5C, ZNF730, ST6GAL1, VWCE, LRP5, SLC25A42, PGM2L1, TPM4, PFN2, ANKRD27, EHD4, ZNF354C, FMNL3, MEX3C, DENND2A, KIFBP, GBE1, CCNJ, FSD1, KIF3C, PHC2, TRIP10, UNC13C, FOXC1, ZNF32, IDH2, JAM2, ERV3-1, TRAF3IP3, PRDX2, DRAXIN, MEX3B, CTXN1, SLC29A4, SCCPDH, FLNB, S100A1, TUBB2B, TCAF1, ELL2, LYSMD4, ABLIM1, SFXN5, FCMR, NR4A1, DTX1, MYO1G, TLCD3A, MOCS2, TSPAN17, BRD3, H2AC6, RPP25, FGD6, CELSR1, CPEB4, FCER2, TBC1D9, SPTBN2, ITGB2
